Gene lists read by software from the paper's tables and supplementary files (Rummagene). Names were converted to human gene symbols, whatever the organism studied; row order is not kept.

Genes (5): HLA-C HLA-G HLA-B HLA-E HLA-A
Column: jvetres-64-127.nxml--Unnamed_0
Caption: in Osteichthyes, also the duplicated regions, have genes that are also shared by humans (**Table 5**)  Genes from selected MHC regions, identified in humans and fish (5, 13)MHC II***PBX2TAP1RGL2PHF1BRD2SYNGAP-like

Genes (11): TUBB RXRB FLOT1 TCF19 BRD2 PSMB9 TAPBP TAP2 PSMB10 PSMB8 HSD17B8
Column: jvetres-64-127.nxml--Unnamed_6

Genes (5): BRD2 TAP1 PBX2 RGL2 PHF1
Column: jvetres-64-127.nxml--Unnamed_7

Paper: PMC7105996
